Gene lists read by software from the paper's tables and supplementary files (Rummagene). Names were converted to human gene symbols, whatever the organism studied; row order is not kept.

Genes (7): SIRT4, SIRT3, SIRT1, SIRT6, SIRT7, SIRT5, SIRT2
Column: v1.xml-Table_1-Unnamed_0

Paper: PMC6206880
